Source: Rummagene, which extracts columns of genes from supplementary tables. Genes are given as human symbols even where the study used another organism, and not in the table's order.

Genes (430): ACAA2, ADAM12, ADAM19, ADAM23, ADAM33, ADAMTS1, ADARB2, ADCY2, ADRB2, AHR, AK5, ALDH1L1, ALDOC, ANTXR1, AP3B2, ARF6, ARHGAP22, ARHGEF3, ARHGEF7, ARL10, ARMC3, ARSD, ASCL1, ASIC4, ATRNL1, AVPR1B, B3GALNT1, B4GALNT4, BARHL1, BARX2, BBOF1, BDKRB2, BMAL1, BMP4, BMP8A, BMP8B, BOC, BRINP2, C1QTNF1, C1orf115, C6orf141, CABIN1, CACNA1G, CACNA2D1, CADM1, CALB1, CAMK1, CAMK2B, CAPN14, CAV1, CAV2, CBLN2, CBS, CCDC63, CCDC68, CCDC78, CCNA1, CD200, CD44, CD55, CDCP1, CDH11, CDH2, CDH7, CDK5R2, CDKL2, CELSR3, CEND1, CFAP300, CGAS, CHMP4C, CHRNA3, CITED4, CLIC5, CLSTN1, CLSTN2, CMTM3, COL23A1, COL27A1, COLGALT2, CPE, CPLX2, CPZ, CRHR1, CRIP1, CTNNA2, CTNND2, CTSZ, CUL5, CYBA, CYP1B1, CYP26B1, CYP7B1, DGKG, DIAPH2, DLX5, DMRTA1, DNAH9, DNM2, DOCK5, DPYSL5, DSC2, DSEL, DUSP26, DYNLRB2, EDIL3, EGFLAM, ELMO1, EMILIN2, ENOX2, EPDR1, EPSTI1, ERBB4, ESR1, EXO5, EYA1, FAM20A, FGF5, FGF8, FIGN, FLNB, FOXA1, FSTL5, GABRA4, GAPDHS, GATA6, GCFC2, GCNT1, GFI1, GLDC, GLRB, GLRX3, GLS2, GNB4, GNMT, GON4L, GPX3, GPX7, GRIA2, GRIA4, GRIK1, GRIN3A, GSC, GSTM3, GSTP1, GULP1, H2BC26, H4C16, HAPLN3, HCFC1, HCK, HFE, HHEX, HHIP, HMGA2, HOXA1, HOXB4, HOXB9, HOXC8, HPDL, HPF1, HR, HS3ST3A1, HS6ST3, HSD17B4, HSPA1A, HSPA1L, HTR5A, ICAM5, IGSF21, ILDR1, INSM2, IQSEC1, IRF6, ISYNA1, ITGA11, ITPKB, JAKMIP1, KCNJ10, KCNJ2, KCNJ6, KCNJ8, KCNK1, KCNMA1, KCNN2, KCTD8, KIF1C, KIF6, KLHDC8B, KLHL26, KMT5C, LAMA4, LGALS3, LRGUK, LRP2, LRRC3, LRRC41, LRRC56, LRRTM1, LSR, MACROD2, MAP1B, MARVELD3, MATK, MBP, MCRIP2, ME3, MEPCE, MESP1, MGMT, MIER1, MIPOL1, MLF1, MLXIPL, MMP16, MOSPD3, MSRB3, MSX1, MYOD1, NCAM1, NCOR1, NDRG4, NELL1, NEU1, NFIB, NIM1K, NIPAL2, NKAIN2, NKD2, NMB, NMNAT2, NR2C2, NR2F2, NRSN2, NTSR2, NXNL2, OCIAD2, OCLN, OLFM1, ONECUT1, OPCML, OSCP1, OVOL2, PACSIN1, PANK1, PARM1, PARVA, PAX2, PAX6, PBX4, PCDH9, PDLIM3, PDX1, PDZD7, PDZRN3, PER1, PFN1, PGBD1, PHF21B, PHLDA2, PIGO, PIK3CD, PITX3, PKIA, PKP2, PLEK2, PLOD2, PLPPR1, PLPPR4, PLTP, PMAIP1, PNMA1, PNPLA4, PPM1E, PPP1CA, PPP1R36, PQBP1, PREX2, PRICKLE1, PRKCH, PRR15, PRR16, PRR5, PSD, PTDSS1, PTGER2, PTGER3, PTGIS, PTPRM, PTPRZ1, PYCARD, RAB3B, RAB3C, RASSF1, RCSD1, REM1, RFK, RFTN1, RGS17, RNASET2, RND2, RORA, RPS6KL1, RRAGB, RSPO1, RSPO3, RUNDC3B, SACM1L, SAMD14, SAP130, SCRT2, SDC2, SEMA3C, SEMA6A, SERAC1, SERF2, SERPINB1, SFRP4, SH3GL2, SH3GL3, SIAE, SIM2, SIX1, SLC16A5, SLC22A17, SLC25A21, SLC27A6, SLC29A1, SLC2A8, SLC34A2, SLC35A2, SLC5A5, SLC66A2, SLC6A1, SLC8A3, SLC9B2, SMO, SMPDL3A, SNAI1, SNCB, SNX10, SNX19, SNX32, SOX7, SPARC, SPINT2, SPOCK1, SPSB4, SRSF2, SSTR2, ST6GAL2, ST6GALNAC3, ST6GALNAC5, ST8SIA4, STK33, STYK1, SULF2, SUSD3, SV2A, SYK, SYNGR1, TAFA4, TBCA, TBL1X, TBX2, TBX3, TCEAL3, TECR, TEKT1, TEKT2, TFAP2A, TFAP2C, TFPI2, THBD, THEM4, TJP1, TLL1, TMEM101, TMEM144, TMEM178A, TMEM52, TMEM74, TNFRSF10A, TNFRSF10C, TNFRSF10D, TOMM20L, TOP3B, TPBG, TRIM58, TRIM59, TSPAN2, TTC12, TWIST1, TYMP, UACA, UBB, UBE2E3, UNC5C, USH1C, UVRAG, VASH1, VAV3, VCAN, VEGFC, VRK2, WDR17, WDR37, WDR86, WNK4, WNT10A, XKR6, ZNF256, ZNF264, ZNF287, ZNF304, ZNF354C, ZNF43, ZNF480, ZNF512B, ZNF530, ZNF549, ZNF569, ZNF570, ZNF614, ZNF655, ZNF671, ZNF71, ZNF790, ZNF804B, ZSCAN18
Column: gb-2012-13-10-r84-S3.xls-Supplementary_Table_2-Additional_File_3
Caption: defined as being never hypermethylated in at least one cancer type, see Additional file **3**  Additional file 3446 variably methylated genes. Excel file containing details of the 446 variably hypermethylated genes along with their susceptibility in the different cancer types  Click here for file

Genes (430): ACAA2, ADAM12, ADAM19, ADAM23, ADAM33, ADAMTS1, ADARB2, ADCY2, ADRB2, AHR, AK5, ALDH1L1, ALDOC, ANTXR1, AP3B2, ARF6, ARHGAP22, ARHGEF3, ARHGEF7, ARL10, ARMC3, ARSD, ASCL1, ASIC4, ATRNL1, AVPR1B, B3GALNT1, B4GALNT4, BARHL1, BARX2, BBOF1, BDKRB2, BMAL1, BMP4, BMP8A, BMP8B, BOC, BRINP2, C1QTNF1, C1orf115, C6orf141, CABIN1, CACNA1G, CACNA2D1, CADM1, CALB1, CAMK1, CAMK2B, CAPN14, CAV1, CAV2, CBLN2, CBS, CCDC63, CCDC68, CCDC78, CCNA1, CD200, CD44, CD55, CDCP1, CDH11, CDH2, CDH7, CDK5R2, CDKL2, CELSR3, CEND1, CFAP300, CGAS, CHMP4C, CHRNA3, CITED4, CLIC5, CLSTN1, CLSTN2, CMTM3, COL23A1, COL27A1, COLGALT2, CPE, CPLX2, CPZ, CRHR1, CRIP1, CTNNA2, CTNND2, CTSZ, CUL5, CYBA, CYP1B1, CYP26B1, CYP7B1, DGKG, DIAPH2, DLX5, DMRTA1, DNAH9, DNM2, DOCK5, DPYSL5, DSC2, DSEL, DUSP26, DYNLRB2, EDIL3, EGFLAM, ELMO1, EMILIN2, ENOX2, EPDR1, EPSTI1, ERBB4, ESR1, EXO5, EYA1, FAM20A, FGF5, FGF8, FIGN, FLNB, FOXA1, FSTL5, GABRA4, GAPDHS, GATA6, GCFC2, GCNT1, GFI1, GLDC, GLRB, GLRX3, GLS2, GNB4, GNMT, GON4L, GPX3, GPX7, GRIA2, GRIA4, GRIK1, GRIN3A, GSC, GSTM3, GSTP1, GULP1, H2BC26, H4C16, H4C5, HAPLN3, HCFC1, HCK, HFE, HHEX, HHIP, HMGA2, HOXA1, HOXB4, HOXB7, HOXB9, HOXC8, HPDL, HPF1, HR, HS3ST3A1, HS6ST3, HSD17B4, HSPA1A, HSPA1L, HTR5A, ICAM5, IGSF21, ILDR1, INSM2, IQSEC1, IRF6, ISYNA1, ITGA11, ITPKB, JAKMIP1, KCNJ10, KCNJ2, KCNJ6, KCNJ8, KCNK1, KCNMA1, KCNN2, KCTD8, KIF1C, KIF6, KLHDC8B, KLHL26, KMT5C, LAMA4, LGALS3, LRGUK, LRP2, LRRC3, LRRC41, LRRC56, LRRTM1, LSR, MACROD2, MAP1B, MARVELD3, MATK, MBP, MCRIP2, ME3, MEPCE, MESP1, MGMT, MIER1, MIPOL1, MLF1, MLXIPL, MMP16, MOSPD3, MSRB3, MSX1, MYOD1, NCAM1, NCOR1, NDRG4, NELL1, NEU1, NFIB, NIPAL2, NKD2, NMB, NMNAT2, NR2C2, NR2F2, NRSN2, NTSR2, NXNL2, OCIAD2, OCLN, OLFM1, ONECUT1, OPCML, OSCP1, OVOL2, PACSIN1, PANK1, PARVA, PAX2, PAX6, PBX4, PCDH20, PCDH9, PDLIM3, PDX1, PDZD7, PDZRN3, PER1, PFN1, PGBD1, PHF21B, PHLDA2, PIGO, PIK3CD, PITX3, PKIA, PKP2, PLEK2, PLOD2, PLTP, PMAIP1, PNMA1, PNMA2, PNPLA4, PPM1E, PPP1CA, PPP1R36, PQBP1, PREX2, PRICKLE1, PRKCH, PRR15, PRR16, PRR5, PSD, PTDSS1, PTGER2, PTGER3, PTGIS, PTPRM, PTPRZ1, PYCARD, RAB3B, RAB3C, RASSF1, RCSD1, REM1, RFK, RFTN1, RNASET2, RND2, RORA, RPS6KL1, RRAGB, RSPO1, RSPO3, RUNDC3B, SACM1L, SAMD14, SAP130, SCRT2, SDC2, SEMA3C, SEMA6A, SERAC1, SERF2, SERPINB1, SFRP4, SH3GL2, SH3GL3, SIAE, SIM2, SIX1, SLC16A5, SLC22A17, SLC25A21, SLC27A6, SLC29A1, SLC2A8, SLC34A2, SLC35A2, SLC5A5, SLC66A2, SLC6A1, SLC8A3, SLC9B2, SMO, SMPDL3A, SNAI1, SNCB, SNX10, SNX19, SNX32, SOX7, SPARC, SPINT2, SPOCK1, SPSB4, SRSF2, SSTR2, ST6GAL2, ST6GALNAC3, ST6GALNAC5, ST8SIA4, STK33, STYK1, SULF2, SUSD3, SV2A, SYK, SYNGR1, TAFA4, TBCA, TBL1X, TBX2, TBX3, TCEAL3, TECR, TEKT1, TEKT2, TFAP2A, TFAP2C, TFPI2, THBD, THEM4, TJP1, TLL1, TMEM101, TMEM144, TMEM178A, TMEM52, TMEM74, TNFRSF10A, TNFRSF10C, TNFRSF10D, TOMM20L, TOP3B, TPBG, TRIM58, TRIM59, TSPAN2, TTC12, TWIST1, TYMP, UACA, UBB, UBE2E3, UNC5C, USH1C, UVRAG, VASH1, VAV3, VCAN, VEGFC, VRK2, WDR17, WDR37, WDR86, WNK4, WNT10A, XKR6, ZNF256, ZNF264, ZNF287, ZNF304, ZNF354C, ZNF43, ZNF480, ZNF512B, ZNF530, ZNF549, ZNF550, ZNF569, ZNF570, ZNF614, ZNF625, ZNF655, ZNF671, ZNF71, ZNF790, ZNF804B, ZSCAN18
Column: gb-2012-13-10-r84-S3.xls-Supplementary_Table_2-Unnamed_1

Genes (954): ABLIM3, ABO, ACAA2, ACADL, ACTL6B, ADAM12, ADAM19, ADAM23, ADAM33, ADAM8, ADAMTS1, ADAMTS18, ADAMTSL2, ADARB2, ADCY2, ADCY5, ADCY8, ADCYAP1, ADD2, ADGRB2, ADGRL2, ADHFE1, ADRA1A, ADRB2, AEBP1, AGTR1, AHR, AK1, AK5, AKR1B1, ALDH1A3, ALDH1L1, ALDOC, ALOX15, ALX1, ALX4, AMER2, AMT, ANKLE1, ANKRD45, ANTXR1, AOX1, AP3B2, APC, APEH, ARHGAP22, ARHGAP29, ARHGAP36, ARHGEF3, ARHGEF7, ARL10, ARMC3, ARSD, ARX, ASCL1, ASCL2, ASIC4, ASS1, ATP8A2, ATRNL1, ATXN2L, AVPR1B, B3GALNT1, B4GALNT2, B4GALNT4, BAIAP3, BARHL1, BARHL2, BARX2, BBOF1, BCL9L, BDKRB2, BDNF, BEX1, BHMT, BMAL1, BMP3, BMP4, BMP8A, BMP8B, BOC, BRD7, BRINP2, BRME1, C14orf39, C1QTNF1, C1orf115, C6orf141, CABIN1, CABP7, CABYR, CACNA1A, CACNA1G, CACNA2D1, CACNB2, CADM1, CALB1, CALCA, CALCB, CALY, CAMK1, CAMK2B, CAPN14, CAV1, CAV2, CAVIN3, CBLN2, CBR1, CBS, CCDC125, CCDC178, CCDC181, CCDC185, CCDC63, CCDC68, CCDC71, CCDC78, CCK, CCNA1, CD200, CD34, CD44, CD55, CD8A, CDCP1, CDH11, CDH2, CDH7, CDK10, CDK5R2, CDKL2, CDO1, CELSR3, CEND1, CFAP100, CFAP300, CGAS, CHAD, CHMP4C, CHODL, CHP2, CHRDL1, CHRNA3, CHRNB1, CIDEA, CITED4, CLDN6, CLIC5, CLIC6, CLPSL2, CLSTN1, CLSTN2, CLVS1, CLXN, CMTM3, CNMD, CNRIP1, CNTNAP2, COL14A1, COL18A1, COL1A1, COL1A2, COL21A1, COL23A1, COL27A1, COL5A1, COL7A1, COL9A2, COLGALT2, COMP, COQ8B, CORIN, COXFA4L3, CPE, CPLX2, CPVL, CPXM2, CPZ, CR1, CRABP1, CRHR1, CRIP1, CRIP3, CRMP1, CRYBA2, CTNNA2, CTNND2, CTSZ, CUL5, CWH43, CXCL1, CXCL5, CYBA, CYP1B1, CYP26B1, CYP7B1, CYYR1, DAB1, DACH2, DAPK1, DBN1, DCC, DCDC2, DES, DGKG, DIAPH2, DKK1, DKK2, DKK3, DLEC1, DLK1, DLX1, DLX5, DMRT1, DMRT2, DMRT3, DMRTA1, DNAH9, DNASE1L2, DOCK5, DPYSL5, DRC1, DRD1, DRD4, DRD5, DSC2, DSC3, DSE, DSEL, DUOXA1, DUSP26, DYNLRB2, DZIP1, EDF1, EDIL3, EDN3, EDNRB, EFEMP1, EFHD1, EFS, EGFLAM, EHHADH, ELMO1, ELOVL4, EMILIN2, ENG, ENOX2, EOMES, EPB41L3, EPDR1, EPHA10, EPHX3, EPSTI1, ERBB4, EREG, ERG, ESR1, EVX1, EXO5, EYA1, FABP5, FAIM, FAIM2, FAM131B, FAM163A, FAM20A, FAM3B, FBXO27, FBXO39, FERD3L, FEV, FGF11, FGF20, FGF4, FGF5, FGF8, FIGN, FLI1, FLNB, FLNC, FLRT2, FOLH1, FOXA1, FOXB1, FOXG1, FOXI2, FOXL2NB, FRZB, FSCN1, FST, FSTL5, FUOM, G0S2, GABRA4, GABRB2, GAD2, GAL3ST3, GALC, GALNT14, GALR1, GAPDHS, GATA3, GATA4, GATA5, GATA6, GCFC2, GCM2, GCNT1, GDA, GDAP1L1, GDNF, GFI1, GFRA1, GFRA3, GIPC2, GJA4, GJD2, GLB1L3, GLDC, GLIPR1L1, GLMN, GLP1R, GLRA1, GLRB, GLRX3, GLS2, GLUD2, GNB4, GNG11, GNG4, GNMT, GPR12, GPR160, GPR26, GPR27, GPR6, GPR78, GPR83, GPR88, GPRASP2, GPX3, GPX7, GRIA2, GRIA4, GRIK1, GRIK2, GRIN3A, GRM1, GRM6, GRM7, GSC, GSDME, GSTM3, GSTP1, GSX1, GSX2, GUCY2D, GULP1, GYG2, H1-1, H1-5, H2AC11, H2BC26, H2BC5, H3C12, H4C16, HAAO, HAND1, HAND2, HAPLN3, HBQ1, HCFC1, HCK, HCRTR2, HENMT1, HFE, HHEX, HHIP, HIF3A, HLA-A, HLA-E, HMGA2, HOXA1, HOXA4, HOXA5, HOXA6, HOXA7, HOXA9, HOXB13, HOXB4, HOXB5, HOXB9, HOXC10, HOXC11, HOXC12, HOXC8, HOXD11, HOXD12, HOXD9, HPDL, HPF1, HR, HS3ST3A1, HS6ST3, HSD17B4, HSPA1A, HSPA1L, HTR1B, HTR1E, HTR2C, HTR4, HTR5A, HTRA3, HYDIN, ICAM4, ICAM5, ID2, IFITM2, IFNLR1, IGF2BP2, IGFBP1, IGFBP3, IGSF21, IHH, IKZF3, IL12RB2, IL6ST, ILDR1, INPP1, INSM2, IQSEC1, IRF6, IRF8, IRX4, ISYNA1, ITGA11, ITGA9, ITPKB, JAKMIP1, KCNA1, KCNA2, KCNA7, KCNC4, KCNE3, KCNIP2, KCNJ10, KCNJ2, KCNJ5, KCNJ6, KCNJ8, KCNK1, KCNK9, KCNMA1, KCNN2, KCNQ5, KCNV1, KCTD14, KCTD8, KHDRBS2, KIF17, KIF1C, KIF5A, KIF6, KIRREL2, KLF11, KLHDC8B, KLHL26, KLK10, KRT7, L3MBTL4, LAMA1, LAMA2, LAMA4, LBX1, LDHC, LGALS3, LHCGR, LHFPL1, LHX2, LHX5, LHX9, LIN28A, LIN7A, LMX1A, LRGUK, LRP2, LRRC3, LRRC41, LRRC56, LRRTM1, LSAMP, LSR, LTBP2, MACROD2, MAGEE2, MAOB, MAP1B, MAP7D2, MAPK15, MARCHF10, MARVELD3, MATK, MBP, MCF2L2, MCRIP2, ME3, MEDAG, MEGF10, MEPCE, MESP1, MEST, MGMT, MIER1, MIPOL1, MLF1, MLXIPL, MMP14, MMP16, MMP2, MMP25, MOS, MOXD1, MSC, MSRB3, MSX1, MT1E, MT1G, MT1H, MT3, MYH11, MYO3A, MYOCD, MYOD1, NAE1, NAGS, NALCN, NAP1L3, NCAM1, NCOR1, NDRG4, NEFM, NELL1, NETO1, NEU1, NEUROD1, NEUROD2, NEUROG1, NEUROG2, NEUROG3, NFASC, NFIB, NHLRC1, NID2, NIM1K, NIPAL2, NKAIN2, NKD2, NKX2-2, NKX2-8, NMB, NMBR, NMNAT2, NOX4, NPFFR2, NPM2, NR0B1, NR2C2, NR2F2, NR6A1, NRG1, NRSN1, NRSN2, NSG1, NTM, NTNG1, NTSR2, NXNL2, OCIAD2, OCLN, OCRL, OLFM1, OLIG3, ONECUT1, OPCML, OPRK1, OPRM1, OSCP1, OTOP1, OTOP2, OTOP3, OVOL2, P2RY6, PACSIN1, PAK5, PANK1, PANX2, PAOX, PARM1, PARVA, PAX2, PAX6, PAX7, PBX4, PCDH8, PCDH9, PCDHA6, PCDHGA2, PCSK6, PDE10A, PDE1C, PDGFD, PDLIM3, PDX1, PDZD7, PDZRN3, PENK, PER1, PF4V1, PFN1, PGBD1, PGF, PHF21B, PHLDA2, PIK3CD, PITX3, PKIA, PKP1, PKP2, PLA2G7, PLEC, PLEK2, PLOD2, PLPPR1, PLPPR4, PLTP, PMAIP1, PNMA1, PNPLA4, POU4F1, POU4F2, POU4F3, PPM1E, PPP1CA, PPP1R14C, PPP1R26, PPP1R36, PPP1R3C, PQBP1, PRDM12, PREX2, PRICKLE1, PRKCH, PRLHR, PROSER3, PRR15, PRR16, PRR5, PSD, PTCH1, PTDSS1, PTF1A, PTGDR, PTGER2, PTGER3, PTGIS, PTGR1, PTH2R, PTPRM, PTPRN, PTPRO, PTPRR, PTPRT, PTPRZ1, PXMP4, PYCARD, PYDC1, PYGO1, QRFPR, RAB36, RAB37, RAB39B, RAB3B, RAB3C, RANBP2, RASGRF1, RASGRF2, RASL12, RBP1, RBP7, RBPJL, RCOR1, RCSD1, REM1, RFK, RFTN1, RFX6, RGL3, RGN, RGS17, RGS7, RHBDL1, RHCG, RIC3, RIPK3, RLIM, RND2, RNLS, RORA, RPS12, RPS6KL1, RRAGB, RSPH6A, RSPH9, RSPO1, RSPO3, RUNDC3B, RXFP3, RXRG, SAMD11, SAMD14, SAP130, SCG3, SCGN, SCRT2, SDC2, SEC14L4, SEMA3C, SEMA6A, SERAC1, SERPINB1, SETD9, SFRP2, SFRP4, SFRP5, SH3GL2, SH3GL3, SHC3, SHOX2, SIAE, SIM2, SIX1, SIX6, SLC10A4, SLC13A5, SLC16A12, SLC16A5, SLC18A3, SLC22A17, SLC25A21, SLC26A4, SLC27A6, SLC29A1, SLC2A11, SLC2A14, SLC34A2, SLC35A2, SLC35F3, SLC35G2, SLC38A4, SLC47A1, SLC4A11, SLC5A5, SLC5A7, SLC66A2, SLC6A1, SLC6A15, SLC6A2, SLC6A20, SLC6A7, SLC8A3, SLC9A3, SLC9B2, SLIT2, SLITRK3, SMC1B, SMIM43, SMO, SNAI1, SNAP25, SNAP91, SNCB, SNX10, SNX19, SNX31, SNX32, SOX1, SOX14, SOX17, SOX7, SPAG16, SPAG17, SPARC, SPDYA, SPHKAP, SPINT2, SPOCK1, SPSB4, SSBP3, SST, SSTR2, SSTR4, ST3GAL4, ST6GAL2, ST6GALNAC3, ST6GALNAC5, ST8SIA4, STAC2, STAG3, STEAP1, STK33, STYK1, SULF2, SULT1A1, SUSD3, SV2A, SV2B, SYK, SYN2, SYNDIG1, SYNE1, SYNGR1, SYNPO2, SYT2, SYT6, TAC1, TACR1, TAFA4, TAMALIN, TBCA, TBL1X, TBX1, TBX2, TBX20, TBX21, TBX3, TBX4, TBXT, TCEAL3, TCIRG1, TDRD5, TEKT1, TEKT2, TEKTL1, TFAP2A, TFAP2C, TFPI2, THBD, THBS2, THBS4, THEM4, TIMM8A, TJP1, TLL1, TLX3, TM6SF1, TMBIM1, TMEFF2, TMEM101, TMEM132D, TMEM132E, TMEM144, TMEM178A, TMEM215, TMEM52, TMEM74, TMTC1, TNFRSF10A, TNFRSF10C, TNFRSF10D, TNFRSF8, TOMM20L, TOX2, TPBG, TPM2, TPPP3, TRAM1L1, TRH, TRIM58, TRIM59, TRMT112, TRPA1, TRPC6, TSPAN2, TSPYL5, TTC12, TWIST1, TYMP, UACA, UAP1L1, UBB, UBXN10, UCHL1, UNC5C, URI1, USH1C, VASH1, VAV3, VCAN, VEGFC, VGF, VGLL2, VMO1, VRK2, VSTM2A, VSX2, WDR17, WDR86, WFDC2, WNK2, WNK4, WNT10A, WNT2, WNT3, WNT3A, WT1, XKR6, YIPF1, ZAR1, ZFP37, ZFP42, ZFP82, ZIC1, ZNF132, ZNF135, ZNF154, ZNF177, ZNF232, ZNF256, ZNF264, ZNF287, ZNF300, ZNF304, ZNF354C, ZNF43, ZNF454, ZNF480, ZNF512B, ZNF530, ZNF549, ZNF560, ZNF569, ZNF570, ZNF577, ZNF597, ZNF614, ZNF655, ZNF660, ZNF671, ZNF681, ZNF71, ZNF790, ZNF804B, ZSCAN12, ZSCAN18
Column: gb-2012-13-10-r84-S1.xls-Supplementary_Table_1-Additional_File_1
Caption: We have previously shown that cell lineage determines promoter hypermethylation patterns in breast cancer [**1**]  Additional file 11,009 hypermethylation prone genes. Excel file containing details of the 1,009 hypermethylation prone genes in the 7 cancer types  Click here for file

Genes (969): ABLIM3, ABO, ACAA2, ACADL, ACTL6B, ADAM12, ADAM19, ADAM23, ADAM33, ADAM8, ADAMTS1, ADAMTS18, ADAMTSL2, ADARB2, ADCY2, ADCY5, ADCY8, ADCYAP1, ADD2, ADGRB2, ADGRL2, ADHFE1, ADRA1A, ADRA2B, ADRB2, AEBP1, AGTR1, AHR, AK1, AK5, AKR1B1, ALDH1A3, ALDH1L1, ALDOC, ALOX15, ALX1, ALX4, AMER2, AMT, ANKLE1, ANKRD45, ANTXR1, AOX1, AP3B2, APC, APEH, ARHGAP22, ARHGAP29, ARHGEF3, ARHGEF7, ARL10, ARMC3, ARSD, ARX, ASB3, ASCL1, ASCL2, ASIC4, ASS1, ATP8A2, ATRNL1, ATXN2L, AVPR1B, B3GALNT1, B4GALNT2, B4GALNT4, BAIAP3, BARHL1, BARHL2, BARX2, BBOF1, BCL9L, BDKRB2, BDNF, BEX1, BHMT, BMAL1, BMP3, BMP4, BMP8A, BMP8B, BOC, BRD7, BRINP2, BRME1, C14orf39, C1QTNF1, C1orf115, C6orf141, CABIN1, CABP7, CABYR, CACNA1A, CACNA1G, CACNA2D1, CACNB2, CADM1, CALB1, CALCA, CALCB, CALY, CAMK1, CAMK2B, CAPN14, CAV1, CAV2, CAVIN3, CBLN2, CBR1, CBS, CCDC125, CCDC178, CCDC181, CCDC185, CCDC63, CCDC68, CCDC71, CCDC78, CCK, CCNA1, CD200, CD34, CD44, CD55, CD8A, CDCP1, CDH11, CDH2, CDH7, CDK10, CDK5R2, CDKL2, CDO1, CELSR3, CEND1, CFAP100, CFAP300, CGAS, CHAD, CHMP4C, CHODL, CHRDL1, CHRNA3, CHRNB1, CIDEA, CITED4, CLDN6, CLIC5, CLIC6, CLSTN1, CLSTN2, CLVS1, CLXN, CMTM3, CNMD, CNRIP1, CNTNAP2, COL14A1, COL18A1, COL1A1, COL1A2, COL21A1, COL23A1, COL27A1, COL5A1, COL7A1, COL9A2, COLGALT2, COMP, COQ8B, CORIN, COXFA4L3, CPE, CPLX2, CPVL, CPXM2, CPZ, CR1, CRABP1, CRHR1, CRIP1, CRIP3, CRMP1, CRYBA2, CTNNA2, CTNND2, CTSZ, CUL5, CXCL1, CXCL5, CYBA, CYP1B1, CYP26B1, CYP7B1, CYYR1, DAB1, DACH1, DACH2, DAPK1, DBN1, DCC, DCDC2, DES, DGKG, DIAPH2, DKK1, DKK2, DKK3, DLEC1, DLK1, DLX1, DLX5, DMRT1, DMRT2, DMRT3, DMRTA1, DNAH9, DNASE1L2, DOCK5, DPYSL5, DRC1, DRD1, DRD4, DRD5, DSC2, DSC3, DSE, DSEL, DUOXA1, DUSP26, DYNLRB2, DZIP1, EDF1, EDIL3, EDN3, EDNRB, EFEMP1, EFHD1, EFS, EGFLAM, EHHADH, ELMO1, ELOVL4, EMILIN2, ENG, ENOX2, EOMES, EPB41L3, EPDR1, EPHA10, EPHX3, EPSTI1, ERBB4, EREG, ERG, ESR1, EVX1, EXO5, EYA1, FABP5, FAIM, FAIM2, FAM131B, FAM163A, FAM20A, FAM3B, FBXO27, FBXO39, FERD3L, FEV, FGF11, FGF20, FGF4, FGF5, FGF8, FIGN, FLI1, FLNB, FLNC, FLRT2, FOLH1, FOXA1, FOXB1, FOXD1, FOXG1, FOXI2, FOXL2NB, FRZB, FSCN1, FST, FSTL5, FUOM, G0S2, GABRA4, GABRB2, GAD2, GAL3ST3, GALC, GALNT14, GALR1, GAPDHS, GATA3, GATA4, GATA5, GATA6, GCFC2, GCM2, GCNT1, GDA, GDAP1L1, GDNF, GFI1, GFRA1, GFRA3, GIPC2, GJA4, GJD2, GLB1L3, GLDC, GLIPR1L1, GLMN, GLP1R, GLRA1, GLRB, GLRX3, GLS2, GLUD2, GNB4, GNG11, GNG4, GNMT, GPR12, GPR160, GPR26, GPR27, GPR6, GPR78, GPR83, GPR88, GPRASP2, GPX3, GPX7, GRIA2, GRIA4, GRIK1, GRIK2, GRIN3A, GRM1, GRM6, GRM7, GSC, GSDME, GSTM3, GSTP1, GSX1, GSX2, GUCY2D, GULP1, GYG2, H1-1, H1-5, H2AC11, H2BC15, H2BC26, H2BC5, H2BC9, H3C11, H3C12, H3C3, H3C7, H3C8, H4C16, H4C4, H4C5, H4C6, H4C9, HAAO, HAND1, HAND2, HAPLN3, HBQ1, HCFC1, HCK, HCRTR2, HENMT1, HFE, HHEX, HHIP, HIF3A, HLA-A, HLA-E, HMGA2, HOXA1, HOXA4, HOXA5, HOXA6, HOXA7, HOXA9, HOXB13, HOXB4, HOXB5, HOXB7, HOXB9, HOXC10, HOXC11, HOXC12, HOXC8, HOXD11, HOXD12, HOXD9, HPDL, HPF1, HR, HS3ST3A1, HS6ST3, HSD17B4, HSPA1A, HSPA1L, HTR1B, HTR1E, HTR2C, HTR4, HTR5A, HTRA3, HYDIN, ICAM4, ICAM5, ID2, IFITM2, IFNLR1, IGF2BP2, IGFBP1, IGFBP3, IGSF21, IHH, IKZF3, IL12RB2, IL6ST, ILDR1, INPP1, INSM2, IQSEC1, IRF6, IRF8, IRX4, ISYNA1, ITGA11, ITGA9, ITPKB, JAKMIP1, KCNA1, KCNA2, KCNA7, KCNC4, KCNE3, KCNIP2, KCNJ10, KCNJ2, KCNJ5, KCNJ6, KCNJ8, KCNK1, KCNK9, KCNMA1, KCNN2, KCNQ5, KCNV1, KCTD14, KCTD8, KHDRBS2, KIF17, KIF1C, KIF5A, KIF6, KIRREL2, KLF11, KLHDC8B, KLHL26, KLK10, KRT7, L3MBTL4, LAMA1, LAMA2, LAMA4, LBX1, LDHC, LGALS3, LHCGR, LHFPL1, LHX2, LHX5, LHX9, LIN28A, LIN7A, LMX1A, LRGUK, LRP2, LRRC3, LRRC41, LRRC56, LRRTM1, LSAMP, LSR, LTBP2, MACROD2, MAGEE2, MAOB, MAP1B, MAP7D2, MAPK15, MARCHF10, MARVELD3, MATK, MBP, MCF2L2, MCRIP2, ME3, MEDAG, MEGF10, MEPCE, MESP1, MEST, MGMT, MIER1, MIPOL1, MLF1, MLXIPL, MMP14, MMP16, MMP2, MMP25, MOS, MOXD1, MSC, MSRB3, MSX1, MT1E, MT1G, MT1H, MT3, MYH11, MYO3A, MYOCD, MYOD1, NAE1, NAGS, NALCN, NAP1L3, NCAM1, NCOR1, NDRG4, NEFM, NELL1, NETO1, NEU1, NEUROD1, NEUROD2, NEUROG1, NEUROG2, NEUROG3, NFASC, NFIB, NHLRC1, NID2, NIPAL2, NKD2, NKX2-2, NKX2-8, NMB, NMBR, NMNAT2, NOX4, NPFFR2, NPM2, NR0B1, NR2C2, NR2F2, NR6A1, NRG1, NRSN1, NRSN2, NTNG1, NTSR2, NXNL2, OCIAD2, OCLN, OCRL, OLFM1, OLIG3, ONECUT1, OPCML, OPRK1, OPRM1, OSCP1, OTOP1, OTOP2, OTOP3, OVOL2, P2RY6, PACSIN1, PAK5, PANK1, PANX2, PAOX, PARVA, PAX2, PAX6, PAX7, PBX4, PCDH20, PCDH8, PCDH9, PCDHA13, PCDHGA12, PCSK6, PDE10A, PDE1C, PDGFD, PDLIM3, PDX1, PDZD7, PDZRN3, PENK, PER1, PF4V1, PFN1, PGBD1, PGF, PHF21B, PHLDA2, PIK3CD, PITX3, PKIA, PKP1, PKP2, PLA2G7, PLEC, PLEK2, PLOD2, PLTP, PMAIP1, PNMA1, PNMA2, PNPLA4, POU4F1, POU4F2, POU4F3, PPM1E, PPP1CA, PPP1R14C, PPP1R26, PPP1R36, PPP1R3C, PQBP1, PRDM12, PREX2, PRICKLE1, PRKCH, PRLHR, PROSER3, PRR15, PRR16, PRR5, PSD, PTCH1, PTDSS1, PTF1A, PTGDR, PTGER2, PTGER3, PTGIS, PTGR1, PTH2R, PTPRM, PTPRN, PTPRO, PTPRR, PTPRT, PTPRZ1, PXMP4, PYCARD, PYDC1, PYGO1, QRFPR, RAB36, RAB37, RAB39B, RAB3B, RAB3C, RANBP2, RASGRF1, RASGRF2, RASL12, RBP1, RBP7, RBPJL, RCOR1, RCSD1, REM1, RFK, RFTN1, RFX6, RGL3, RGN, RGS7, RHBDL1, RHCG, RIC3, RIPK3, RLIM, RND2, RNLS, RORA, RPS12, RPS6KL1, RRAGB, RSPH6A, RSPH9, RSPO1, RSPO3, RUNDC3B, RXFP3, RXRG, S1PR3, SALL3, SAMD11, SAMD14, SAP130, SCG3, SCGN, SCRT1, SCRT2, SDC2, SEC14L4, SEMA3C, SEMA6A, SERAC1, SERPINB1, SETD9, SFRP2, SFRP4, SFRP5, SH3GL2, SH3GL3, SHC3, SHOX2, SIAE, SIM2, SIX1, SIX6, SLC10A4, SLC13A5, SLC16A12, SLC16A5, SLC18A3, SLC22A17, SLC25A21, SLC26A4, SLC27A6, SLC29A1, SLC2A11, SLC2A14, SLC34A2, SLC35A2, SLC35F3, SLC35G2, SLC38A4, SLC47A1, SLC4A11, SLC5A5, SLC5A7, SLC5A8, SLC66A2, SLC6A1, SLC6A15, SLC6A2, SLC6A20, SLC6A7, SLC8A3, SLC9A3, SLC9B2, SLIT2, SLITRK3, SMC1B, SMIM43, SMO, SNAI1, SNAP25, SNAP91, SNCB, SNX10, SNX19, SNX31, SNX32, SOX1, SOX14, SOX17, SOX7, SPAG16, SPAG17, SPARC, SPDYA, SPHKAP, SPINT2, SPOCK1, SPON1, SPSB4, SRD5A2, SSBP3, SST, SSTR2, SSTR4, ST3GAL4, ST6GAL2, ST6GALNAC3, ST6GALNAC5, ST8SIA4, STAC2, STAG3, STEAP1, STK33, STYK1, SULF2, SULT1A1, SUSD3, SV2A, SV2B, SYK, SYN2, SYNDIG1, SYNE1, SYNGR1, SYNPO2, SYT2, SYT6, TAC1, TACR1, TAFA4, TAMALIN, TBCA, TBL1X, TBX1, TBX2, TBX20, TBX21, TBX3, TBX4, TBXT, TCEAL3, TCIRG1, TDRD5, TEKT1, TEKT2, TEKTL1, TFAP2A, TFAP2C, TFPI2, THBD, THBS2, THBS4, THEM4, TIMM8A, TJP1, TLL1, TLX3, TM6SF1, TMBIM1, TMEFF2, TMEM101, TMEM132D, TMEM132E, TMEM144, TMEM178A, TMEM179, TMEM215, TMEM52, TMEM74, TMTC1, TNFRSF10A, TNFRSF10C, TNFRSF10D, TNFRSF8, TOMM20L, TOX2, TPBG, TPM2, TPPP3, TRAM1L1, TRH, TRIM58, TRIM59, TRPA1, TRPC6, TSPAN2, TSPYL5, TTC12, TWIST1, TYMP, UACA, UAP1L1, UBB, UBXN10, UCHL1, UNC5C, URI1, USH1C, VASH1, VAV3, VCAN, VEGFC, VGF, VGLL2, VMO1, VRK2, VSTM2A, VSX2, WDR17, WDR86, WFDC2, WNK2, WNK4, WNT10A, WNT2, WNT3, WNT3A, WT1, XKR6, YIPF1, ZAR1, ZFP37, ZFP42, ZFP82, ZIC1, ZNF132, ZNF135, ZNF154, ZNF177, ZNF232, ZNF256, ZNF264, ZNF280B, ZNF287, ZNF300, ZNF304, ZNF354C, ZNF43, ZNF454, ZNF480, ZNF512B, ZNF530, ZNF549, ZNF550, ZNF560, ZNF569, ZNF570, ZNF577, ZNF585B, ZNF597, ZNF614, ZNF625, ZNF655, ZNF660, ZNF671, ZNF681, ZNF71, ZNF790, ZNF804B, ZSCAN12, ZSCAN18
Column: gb-2012-13-10-r84-S1.xls-Supplementary_Table_1-Unnamed_1

Genes (200): ABLIM3, ACTL6B, ADCY5, ADCY8, ADCYAP1, ADD2, ADRA1A, ALOX15, ALX1, AMER2, AMT, ARHGAP29, ARHGAP36, ARX, ASCL2, ATP8A2, ATXN2L, BARHL2, BCL9L, BEX1, BHMT, BRME1, C14orf39, CACNA1A, CALCA, CCDC185, CHAD, CHODL, CHRDL1, CLIC6, CLXN, CNMD, COL14A1, COL5A1, COL7A1, COMP, COQ8B, CPXM2, CRMP1, CXCL5, DES, DKK1, DMRT2, DMRT3, DNASE1L2, DRD1, DRD4, DRD5, DSC3, DUOXA1, EFEMP1, EFS, ENO2, EPB41L3, EPHA10, EPHX3, ERG, EVX1, FAIM, FERD3L, FEV, FGF11, FGF4, FOXI2, FRZB, FSCN1, GAD2, GALC, GATA4, GJD2, GNG4, GPR26, GPR6, GPRASP2, GRM1, GRM6, GRM7, GUCY2D, H1-1, H3C12, HAND2, HBQ1, HENMT1, HLA-A, HLA-E, HOXA4, HOXA6, HOXB5, HOXC11, HOXD12, HOXD9, HTR2C, ID2, KCNA1, KHDRBS2, KLF11, LDHC, LHCGR, LHX5, LIN28A, LIN7A, MAGEE2, MAOB, MAP7D2, MEDAG, MEGF10, MEST, MSC, MT1H, MYO3A, NAP1L3, NEFM, NETO1, NEUROD2, NEUROG1, NEUROG3, NMBR, NPFFR2, NPM2, NR0B1, OCRL, OLIG3, OPRM1, OTOP1, OXTR, P2RY6, PAX7, PCDH8, PDE1C, PENK, PF4V1, PGF, PKP1, POU4F2, POU4F3, PRLHR, PTF1A, PTGDR, PTH2R, PTPRR, QRFPR, RAB36, RAB37, RANBP2, RASGRF1, RBPJL, RCOR1, RGN, RPS12, RSPH6A, RSPH9, SEC14L4, SFRP2, SFRP5, SLC10A4, SLC2A14, SLC4A11, SLC5A7, SLC6A2, SLC9A3, SNX31, SOX1, SOX14, SPDYA, SPHKAP, SST, SSTR4, STAG3, SYNE1, SYTL4, TAC1, TBX1, TBX20, TBX21, TBX4, TBXT, TEKTL1, TLX3, TMEM132D, TMEM215, TMTC1, TOX2, TPM2, TRH, TRMT112, TRPA1, TSPYL5, UAP1L1, VSX2, WNK2, WT1, ZFP42, ZIC1, ZNF135, ZNF154, ZNF177, ZNF560, ZNF577, ZNF597, ZNF681
Column: gb-2012-13-10-r84-S4.xls-Supplementary_Table_3-Additional_File_4
Caption: To uncover such determinants, we considered genes with variable methylation between tumors (VM genes, **4**)  Additional file 4220 consistently methylated genes. Excel file containing details of the 220 consistently hypermethylated genes in the 7 different types of cancer  Click here for file

Genes (208): ABLIM3, ACTL6B, ADCY5, ADCY8, ADCYAP1, ADD2, ADRA1A, ADRA2B, ALOX15, ALX1, AMER2, AMT, ARHGAP29, ARX, ASB3, ASCL2, ATP8A2, ATXN2L, BARHL2, BCL9L, BEX1, BHMT, BRME1, C14orf39, CACNA1A, CALCA, CCDC185, CHAD, CHODL, CHRDL1, CLIC6, CLXN, CNMD, COL14A1, COL5A1, COL7A1, COMP, COQ8B, CPXM2, CRMP1, CXCL5, DES, DKK1, DMRT2, DMRT3, DNASE1L2, DRD1, DRD4, DRD5, DSC3, DUOXA1, EFEMP1, EFS, ENO2, EPB41L3, EPHA10, EPHX3, ERG, EVX1, FAIM, FERD3L, FEV, FGF11, FGF4, FOXI2, FRZB, FSCN1, GAD2, GALC, GATA4, GJD2, GNG4, GPR26, GPR6, GPRASP2, GRM1, GRM6, GRM7, GUCY2D, H1-1, H3C12, H3C7, H3C8, H4C6, HAND2, HBQ1, HENMT1, HLA-A, HLA-E, HOXA4, HOXA6, HOXB5, HOXC11, HOXD12, HOXD9, HTR2C, ID2, KCNA1, KHDRBS2, KLF11, LDHC, LHCGR, LHX5, LIN28A, LIN7A, MAGEE2, MAOB, MAP7D2, MEDAG, MEGF10, MEST, MSC, MT1H, MYO3A, NAP1L3, NEFM, NETO1, NEUROD2, NEUROG1, NEUROG3, NMBR, NPFFR2, NPM2, NR0B1, OCRL, OLIG3, OPRM1, OTOP1, OXTR, P2RY6, PAX7, PCDH8, PDE1C, PENK, PF4V1, PGF, PKP1, POU4F2, POU4F3, PRLHR, PTF1A, PTGDR, PTH2R, PTPRR, QRFPR, RAB36, RAB37, RANBP2, RASGRF1, RBPJL, RCOR1, RGN, RPS12, RSPH6A, RSPH9, S1PR3, SCRT1, SEC14L4, SFRP2, SFRP5, SLC10A4, SLC2A14, SLC4A11, SLC5A7, SLC6A2, SLC9A3, SNX31, SOX1, SOX14, SPDYA, SPHKAP, SPON1, SRD5A2, SST, SSTR4, STAG3, SYNE1, SYTL4, TAC1, TBX1, TBX20, TBX21, TBX4, TBXT, TEKTL1, TLX3, TMEM132D, TMEM179, TMEM215, TMTC1, TOX2, TPM2, TRH, TRPA1, TSPYL5, UAP1L1, VSX2, WNK2, WT1, ZFP42, ZIC1, ZNF135, ZNF154, ZNF177, ZNF560, ZNF577, ZNF597, ZNF681
Column: gb-2012-13-10-r84-S4.xls-Supplementary_Table_3-Unnamed_1

Paper: PMC3491412
